Source: Rummagene, which extracts columns of genes from supplementary tables. Genes are given as human symbols even where the study used another organism, and not in the table's order.

Genes (5): C2, C3, C4A, C5, C6
Column: Table6.xlsx-Sheet1-Clus

Paper: PMC11903438
